Paper: PMC10245891
Source: Rummagene, which extracts columns of genes from supplementary tables. Genes are given as human symbols even where the study used another organism, and not in the table's order.

Column: nihpp-2023.05.23.541977v1.pdf-1-SMAD1
Genes (6): DSE, F13A1, F8, GFI1B, SMAD4, TREX1

Column: nihpp-2023.05.23.541977v1.pdf-2-LYST
Genes (7): ANO6, BLOC1S6, FOXC1, ITM2B, PRRT2, RASGRP2, RUNX1

Column: nihpp-2023.05.23.541977v1.pdf-4-Unnamed_0
Genes (5): GATA1, HPS1, VIPAS39, VPS33B, WAS
